Paper: PMC11842791
Source: Rummagene, which extracts columns of genes from supplementary tables. Genes are given as human symbols even where the study used another organism, and not in the table's order.

Column: 41598_2025_Article_90419.nxml-Table_1-Name
Genes (9): METTL3, SCD, METTL14, FTO, FAS, ALKBH5, SREBF1, GAPDH, WTAP

Column: 41598_2025_90419_MOESM1_ESM.docx-0-Unnamed_0
Genes (6): FTO, WTAP, METTL14, ALKBH5, METTL3, GAPDH

Column: 41598_2025_90419_MOESM1_ESM.docx-1-Unnamed_0; 41598_2025_90419_MOESM1_ESM.docx-2-Unnamed_0
Genes (6): GAPDH, SREBF1, HMGCR, SCD, FAS, ACAT2
